Paper: PMC9485806
Source: Rummagene, which extracts columns of genes from supplementary tables. Genes are given as human symbols even where the study used another organism, and not in the table's order.

Column: Table1.XLSX-Sheet4-Supplementary_Table_1_The_list_of_LMGs_were_selected_from_MSigDB
Caption: Click here for additional data file
Genes (742): INPP5A, GRB2, PLCG2, GCDH, FCER1G, CHST12, LPCAT1, MINPP1, APOA1, TYR, PLA2G3, B4GALT6, PTGS2, AKR1B1, PXMP2, MBOAT1, PRDX5, SOD2, FABP2, PIPOX, ALDH1A3, PLA2G10, INS, ITPK1, FABP3, MTHFD2L, MAPK10, FAR1, UCP1, OXCT2, UGCG, CYP3A4, NAGK, ACP4, DGKG, ADO, LYPLA2, SCD, UGT1A3, GPD1, RAC1, NR1H3, LPCAT4, PIGY, CYP26A1, UGT1A5, MAOA, VAV3, UGT1A9, FLAD1, PGM1, ACP3, PLCB1, CYP2A13, UGT2B28, SPHK2, HAGH, NANP, UBC, PIGT, SYNJ1, HYI, MAP2K2, ALDH5A1, ACADL, AGPAT3, ABCD4, PRKCE, HADHB, PCYT1B, GNPDA1, SRM, PLCE1, PLPP2, NADK, CHKB, ALDH3A1, PIP4K2A, INPP4B, ALDH2, ATP1A1, ACOT12, PIK3R1, GALT, ACYP2, IMPA1, ACP2, GLA, LTA4H, CDIPT, PEX11G, GPX5, GNPAT, GNPDA2, GSTA2, AWAT2, ISYNA1, ABAT, PTGS1, LCLAT1, AKT3, PLA2G12B, SCD5, ALDH3B2, AKT1, HSD11B1, GPAT2, UGT2B15, GBA1, GPX7, PIGK, CYP26C1, IGF1, GRHPR, GSTM3, INPP5D, CYP2C8, CHKA, UGT2B11, ME3, ADH1A, PIGO, NT5C3A, HMGCS1, FABP7, NMNAT2, MGST3, PGM3, CHAT, ALDH6A1, ALDH3B1, GSTA1, CYP2J2, GFPT1, AACS, MTMR1, RDH12, LPL, ITPKA, NPL, GALK1, INPPL1, RDH16, MAPK14, PCK1, FMO5, SLC27A5, BTK, IL3, CBR3, CPT2, HAO1, SULT1A3, TBXAS1, ARSA, L2HGDH, LDHAL6B, CBR1, ATP1B1, MCEE, PGP, ADH7, SOS2, PMVK, CYP2C9, GAD2, PEX1, NUDT19, ACSL3, IRS4, DGKD, SFN, CNDP1, MAPK1, PEX12, PLCD3, CYP2C18, LIPG, PDPK1, FMO4, PEX10, PNLIP, GPX4, GMDS, ACSS2, AMDHD2, PDHA1, UAP1, LPGAT1, CYP27A1, PEX16, FABP5, NEU2, DGKB, AMACR, ALDH1A1, AFMID, MTMR7, MTMR6, PDHA2, PLCB3, DPYD, AGPAT1, ANGPTL4, IRS2, SLC27A4, CEL, ACSL5, ACSS1, NT5E, PLCB4, SPTLC2, HK1, CHST13, ITPKB, HEXB, ALDH9A1, FPGT, ECI1, FABP1, HIBCH, SORBS1, ACADS, ALOX15B, GK2, CRAT, CRLS1, PIK3C2A, SOD1, FABP6, AKR1B10, MAP2K1, DPM2, RAF1, UGT1A7, GALC, BST1, ME1, GPAT4, PC, OXCT1, PLA2G4E, ABCD2, UGP2, CYP4F2, ADH1C, GSTA5, GPAM, SCP2, DGKA, MPV17, PLA2G12A, PGS1, PRKCA, AGPAT2, RXRG, UGT2A3, MAP2K3, FCER1A, LRAT, MLYCD, AKT2, MTHFD1, IDH2, DGAT1, AOC3, DHRS4, PIP4K2B, EHHADH, ENPP7, SGPL1, ACAA1, NEU4, ACSS3, CYP1A1, PKM, LDHC, AGK, CDS1, AGXT, FXYD2, LPCAT2, ATP1A3, IPPK, ECHS1, SLC27A6, UGT1A4, MGST2, PLTP, GSTT1, NADSYN1, PIP4K2C, LIPC, ACYP1, SPTLC1, DGKH, INPP5E, NANS, RDH11, NEU3, SCNN1B, PTDSS1, AOX1, PIK3R2, MIOX, PIGA, SMS, PIGQ, PLA2G15, GMPPA, RAC2, APOA5, LAT, CYP1A2, GSTM5, PLA2G1B, DHRS4L2, CYB5R1, PRKCB, PEX14, PAOX, PAPSS2, PIK3CD, HK2, HPGDS, ACSM3, ACAT2, MTHFD1L, LCP2, GGT6, CYP4F3, ACER1, PIK3C2G, SUCLG1, ACACB, MS4A2, UGT2B17, SLC27A2, ACADM, CERK, PCYT1A, HAO2, MGST1, PLPP3, CPT1A, PHOSPHO1, ACACA, PIGU, DDO, PIK3CB, ECI2, PEX13, PIGS, NNT, BPNT1, ALOX5, PLCD4, CMAS, SMPD2, RXRB, GCK, CDO1, CD38, PXMP4, PLCD1, BAAT, PPARG, ATP1B2, SGK1, NR3C2, PLPP1, DAO, LDHA, DPYS, PEX11A, GNPNAT1, CYP8B1, LIPF, NAMPT, FYN, PIK3CA, ABCD3, TNF, OCRL, GALE, MMP1, BCO1, GPX3, ADIPOQ, PLA2G2F, UGDH, PIGP, INPP1, CHIA, AKR1C3, BDH2, PLA2G2C, CYP4A22, CYP2B6, FMO1, EPHX2, SGMS1, LTC4S, ACP5, MPV17L, PCCA, FMO2, PLA2G6, CROT, NNMT, SULT2B1, SULT1A4, PCYT2, IL4, ADPRM, HSD17B4, UGT8, GPX1, ACSL1, HMGCS2, UGT2B10, CHPT1, ALOX12, PEX6, CYP4A11, INPP5B, ACOX1, PNPLA3, CYP2A6, NRAS, PTGES2, ACP6, MPI, APOC3, ATP1A2, IL5, PHPT1, UGT2B7, MAOB, PTDSS2, PMM2, ACOT8, SUCLA2, INPP5K, PIK3C2B, ALDH1B1, GMPPB, ME2, CYP2D6, PI4KA, PLD2, GGT7, PIGH, UGT2B4, QPRT, NT5C2, GLO1, CYB5R3, ACSL6, CYP2C19, PIGN, HADHA, GAB2, CSAD, PMM1, GSTM4, PIGL, PNLIPRP2, GSTT2, AQP7, IDH1, PEX19, PEX2, IL13, PIGM, IMPA2, SGPP2, RAC3, PIK3R5, PIGX, SUOX, DECR2, LDHD, MTHFD2, ALDH3A2, NMNAT3, RDH10, GPX6, PLIN1, ATP1A4, GFUS, KCNJ1, ETNK1, ACO1, PIGF, PTGES, PIGB, RFK, ACP1, DHRS9, ENPP3, RXRA, ACSM5, SPHK1, MAP2K6, NT5C1A, CD36, LYPLA1, PIK3CG, ACSM1, PIGV, DBI, SULT1A2, GSTZ1, INPP4A, PAFAH2, BDH1, CYP2U1, PLCB2, SOS1, MVK, HRAS, GK, HSD11B2, GFPT2, PGM2, ACAA2, PLCG1, AGPS, PIK3R3, GGT1, CYP7A1, ACAT1, MBOAT2, PNLIPRP1, ADH4, PPARA, CYP3A5, UGT1A1, UGT2A1, PEX26, PLCZ1, VAV1, PHYH, SLC25A17, MAPK13, TPI1, GSTK1, ENPP1, PRKCD, ADH1B, ALOX12B, UGT1A6, PIGW, PAPSS1, SMPD1, SUCLG2, DEGS1, HACL1, RDH8, SYNJ2, PCCB, ALDH7A1, SULT1E1, DEGS2, NT5M, SGPP1, ACADSB, APOA2, CS, GGT5, AOC2, MAPK9, PPARD, RDH5, GLYCTK, NT5C1B, PLA2G7, PLA2G2A, PECR, PISD, PEX11B, NMRK1, ACER2, PLD1, RETSAT, UXS1, PIGC, KDSR, LCAT, CPT1C, PAFAH1B1, ETNK2, PLA2G2E, DGKZ, GPD2, ASAH2, GPAA1, GSTP1, FMO3, MBOAT7, PRDX1, PAFAH1B3, GPI, NHERF2, RENBP, MAPK11, GLB1, MAP2K4, NOS2, ENPP2, JMJD7-PLA2G4B, DLAT, PGAP1, PLA2G4B, ACHE, ACO2, ACSM2A, GNE, UGT1A10, DGKI, CYP3A43, ECH1, PTEN, GPLD1, UGT1A8, GPD1L, ACSM4, GAD1, PIGZ, FXYD4, MGLL, IPMK, PLA2G2D, ADH6, ALDH1A2, MAPK3, OLR1, ACSL4, PLA2G4A, ADH5, ABCD1, SMPD3, SULT1A1, GSTM2, HAGHL, ACER3, TKFC, PKLR, MMUT, NMNAT1, AKR1A1, CHIT1, PEMT, NUDT12, CYP3A7, GSTA4, CAT, SMPD4, SCNN1A, PDHB, CSF2, PIK3C3, KRAS, PIP5K1A, ATP1B4, LPCAT3, MAP2K7, NEDD4L, CYP26B1, PCK2, PEX5, LDHB, PLA2G5, ACADVL, PEX7, LDHAL6A, FABP4, DLD, DGKE, AGPAT4, SGMS2, UPB1, MAPK8, HK3, FCSK, PEX3, VAV2, CYP2E1, CHST11, CDS2, SCNN1G, ALOX15, ILK, PIP5K1C, PNP, PIP5K1B, GSTO1, INPP5J, NT5C, ENPP6, ACOX3, RPE65, ATP1B3, PNPLA4, PI4KB, DGKQ, PAFAH1B2, HEXA, GSTA3, GALK2, MAPK12, IRS1, NEU1, ACOX2, GSTO2, DHRS3, HADH, MDH2, ASAH1, PIKFYVE, SLC27A1, INSR, MDH1, GPX2, LYN, DGAT2, CYP2A7, CPT1B, GAL3ST1, HMGCL, SYK, FADS2, GSTM1, XDH, FAR2, PRKCG, GPAT3, PIGG, MTMR2, PTGDS, PTGIS
